Paper: PMC4369099
Gene lists read by software from the paper's tables and supplementary files (Rummagene). Names were converted to human gene symbols, whatever the organism studied; row order is not kept.

Column: 13059_2015_586_MOESM3_ESM.xlsx-mRNA-externalSet-Gene_Symbol
Genes (24): ACTA2, ACTN4, BABAM1, EEF2, FTL, FUCA1, GAA, GAPDH, GAS6, ICAM1, KDM5A, KDM5B, LMNA, LUM, MYC, PABPC1, POLR2A, RBM3, SLC1A5, SUPT5H, TBCB, UBC, USF2, ZNF444

Column: 13059_2015_586_MOESM3_ESM.xlsx-mRNA-internalSet-mRNA_screen_ID
Genes (6): CCNA2, FOXF1, MKLN1, MORC1, RAB30, ZBTB37

Column: 13059_2015_586_MOESM3_ESM.xlsx-mRNA-internalSet-Gene_Symbol
Genes (10): ARID4A, CCNA2, FOXF1, GAS6, IRX5, MAPKAPK5, MKLN1, MORC1, RAB30, ZBTB37
